Paper: PMC12198175
Source: Rummagene, which extracts columns of genes from supplementary tables. Genes are given as human symbols even where the study used another organism, and not in the table's order.

Column: Datasheet1.docx-0-Gene_name
Genes (17): TPM1, TNNI3, MYL3, PTPN11, TNNT2, MYH7, MYBPC3, LAMP2, DES, FLNC, ACTC1, TTR, TNNC1, PRKAG2, MYL2, PLN, GLA
